Gene lists read by software from the paper's tables and supplementary files (Rummagene). Names were converted to human gene symbols, whatever the organism studied; row order is not kept.

Genes (197): AK2, ANP32E, ASF1A, ASF1B, ATAD2, AURKA, AURKB, BARD1, BIRC5, BRCA1, BRCA2, BRMS1L, CBX5, CCNB2, CCNE1, CCP110, CDC20, CDC25A, CDC25B, CDCA3, CDCA8, CDK1, CDK4, CDKN1A, CDKN1B, CDKN2A, CDKN2C, CDKN3, CENPE, CENPM, CHEK1, CHEK2, CIT, CKS1B, CKS2, CNOT9, CSE1L, CTCF, DCK, DCLRE1B, DCTPP1, DDX39A, DEK, DEPDC1, DIAPH3, DLGAP5, DNMT1, DONSON, DSCC1, DUT, E2F8, EED, EIF2S1, ESPL1, EXOSC8, EZH2, FASTKD4, GINS1, GINS3, GINS4, GSPT1, H2AX, H2AZ1, HELLS, HMGA1, HMGB2, HMGB3, HMMR, HNRNPD, HUS1, ILF3, ING3, IPO7, JPT1, KIF18B, KIF22, KIF2C, KIF4A, KPNA2, LBR, LIG1, LMNB1, LUC7L3, LYAR, MAD2L1, MCM2, MCM3, MCM4, MCM5, MCM6, MCM7, MELK, MKI67, MLH1, MMS22L, MRE11, MSH2, MTHFD2, MXD3, MYBL2, MYC, NAA38, NAP1L1, NASP, NBN, NCAPD2, NME1, NOLC1, NOP56, NUDT21, NUP107, NUP153, NUP205, ORC2, ORC6, PA2G4, PAICS, PAN2, PCNA, PDS5B, PHF5A, PLK1, PLK4, PMS2, PNN, POLA2, POLD1, POLD2, POLD3, POLE, POLE4, POP7, PPM1D, PPP1R8, PRDX4, PRIM2, PRKDC, PRPS1, PSIP1, PSMC3IP, PTTG1, RACGAP1, RAD1, RAD21, RAD50, RAD51AP1, RAD51C, RAN, RANBP1, RBBP7, RFC1, RFC2, RFC3, RNASEH2A, RPA1, RPA2, RPA3, RRM2, SHMT1, SLBP, SMC1A, SMC3, SMC4, SMC6, SNRPB, SPC24, SPC25, SRSF1, SRSF2, SSRP1, STAG1, STMN1, SUV39H1, SYNCRIP, TACC3, TCF19, TFRC, TIMELESS, TIPIN, TK1, TMPO, TOP2A, TP53, TRA2B, TRIP13, TUBB, TUBG1, UBE2S, UBE2T, UBR7, UNG, USP1, WDR90, WEE1, XPO1, XRCC6, ZW10
Column: cd-21-0177_table_s1_suppst1.docx-0-HALLMARK_E2F_TARGETS
Caption: Supplementary table S1  Click here for additional data file

Genes (199): ABCE1, ACP1, AIMP2, AP3S1, APEX1, BUB3, C1QBP, CAD, CANX, CBX3, CCNA2, CCT2, CCT3, CCT4, CCT5, CCT7, CDC20, CDC45, CDK2, CDK4, CLNS1A, CNBP, COPS5, COX5A, CSTF2, CUL1, CYC1, DDX18, DDX21, DEK, DHX15, DUT, EEF1B2, EIF1AX, EIF2S1, EIF2S2, EIF3B, EIF3D, EIF3J, EIF4A1, EIF4E, EIF4G2, EIF4H, EPRS1, ERH, ETF1, EXOSC7, FAM120A, FBL, G3BP1, GLO1, GNL3, GOT2, GSPT1, H2AZ1, HDAC2, HDDC2, HDGF, HNRNPA1, HNRNPA2B1, HNRNPA3, HNRNPC, HNRNPD, HNRNPR, HNRNPU, HPRT1, HSP90AB1, HSPD1, HSPE1, IARS1, IFRD1, ILF2, IMPDH2, KARS1, KPNA2, KPNB1, LDHA, LSM2, LSM7, MAD2L1, MCM2, MCM4, MCM5, MCM6, MCM7, MRPL23, MRPL9, MRPS18B, MYC, NAP1L1, NCBP1, NCBP2, NDUFAB1, NHP2, NME1, NOLC1, NOP16, NOP56, NPM1, ODC1, ORC2, PA2G4, PABPC1, PABPC4, PCBP1, PCNA, PGK1, PHB1, PHB2, POLD2, POLE3, PPIA, PPM1G, PRDX3, PRDX4, PRPF31, PRPS2, PSMA1, PSMA2, PSMA4, PSMA6, PSMA7, PSMB2, PSMB3, PSMC4, PSMC6, PSMD1, PSMD14, PSMD3, PSMD7, PSMD8, PTGES3, PWP1, RACK1, RAD23B, RAN, RANBP1, RFC4, RNPS1, RPL14, RPL18, RPL22, RPL34, RPL6, RPLP0, RPS10, RPS2, RPS3, RPS5, RPS6, RRM1, RRP9, RSL1D1, RUVBL2, SERBP1, SET, SF3A1, SF3B3, SLC25A3, SMARCC1, SNRPA, SNRPA1, SNRPB2, SNRPD1, SNRPD2, SNRPD3, SNRPG, SRM, SRPK1, SRSF1, SRSF2, SRSF3, SRSF7, SSB, SSBP1, STARD7, SYNCRIP, TARDBP, TCP1, TFDP1, TOMM70, TRA2B, TRIM28, TUFM, TXNL4A, TYMS, U2AF1, UBA2, UBE2E1, UBE2L3, USP1, VBP1, VDAC1, VDAC3, XPO1, XPOT, XRCC6, YWHAE, YWHAQ
Column: cd-21-0177_table_s1_suppst1.docx-1-HALLMARK_MYC_TARGETS
Caption: Supplementary table S1  Click here for additional data file

Genes (94): ACTN4, ADAM9, AGT, AK4, ASPM, ATF6, ATP2A3, BMP8B, BTG2, CAPN3, CD14, CD180, CD209, CD74, CDON, CEBPB, CENPE, CENPF, CHI3L1, CLEC5A, CLIP1, CLSTN1, CSF2RB, CXCR2, CYBB, CYP2S1, EGR1, EHD4, EIF4G1, EIF5B, ENG, FCAR, FCER1G, GLG1, GPAA1, GPR84, GRK6, HNRNPAB, HYOU1, IFI16, IFI30, IFI6, IL17RA, IL1B, IL2RG, ITGAX, KCNE1, LAMC1, LGALS12, LRP5, MERTK, MKI67, MMP14, MPEG1, MRC2, MTREX, MTSS1, MYBPH, MYO6, NTSR1, P2RY2, P2RY8, PLCG2, PLTP, PRAM1, PRKCA, PRTN3, RBBP6, RETN, RGS16, RRBP1, SLC16A6, SLC2A5, SLC36A4, SLC37A2, SOX4, SPARC, SRPRA, SUCNR1, SUPT16H, TAF5, TBX3, TGFB1, THBS1, TICRR, TNF, TNFRSF1B, TOP1, TPR, TREM1, TREML2, TRIM28, TRPM2, XYLT1
Column: cd-21-0177_table_s3_suppst3.docx-0-Top_100_gene_upregulation_in_NPM1c_expressing_AML2_cells_1
Caption: Supplementary table S3  Click here for additional data file

Paper: PMC7612574
